Paper: PMC9724420
Gene lists read by software from the paper's tables and supplementary files (Rummagene). Names were converted to human gene symbols, whatever the organism studied; row order is not kept.

Column: 12957_2022_2849_MOESM2_ESM.xlsx-Sheet1-Gene_Name
Caption: plot (Fig. 4A). Hierarchical clustering analysis was performed to analyze the patterns of all **2**  Additional file 2. The information and the statistical results for all DEPs in sEVs
Genes (39): AHSG APOC4 APOL1 AZGP1 C1QB C1QC C4A C4BPA C4BPB CCDC178 CFP F13B FCGBP FGA FGB FGG FN1 IGFALS IGFBP3 LPA LRR1 MASP2 ORM1 ORM2 PIGR PROS1 S100A8 S100A9 SAA1 SAA2 SAA4 SERPINA10 SERPINA6 SERPIND1 TFRC TGFBI VTN VWF ZNF587B

Column: 12957_2022_2849_MOESM5_ESM.xlsx-string_node_degrees-node; 12957_2022_2849_MOESM6_ESM.xlsx-STRING-interaction-node1; 12957_2022_2849_MOESM6_ESM.xlsx-STRING-interaction-node2; 12957_2022_2849_MOESM7_ESM.xlsx-string_MCL_clusters-protein_name
Caption: with HCC. The raw data from the PPI network are included in Supplementary Tables **5**  Additional file 5. The list of relevant proteins in the PPI network
Genes (33): AHSG APOC4 APOL1 AZGP1 C1QA C1QB C1QC C3 C4BPA C4BPB CFP F13B F2 FGA FGB FGG IGF1 IGF2 IGFALS IGFBP3 ITGAV ORM1 ORM2 PLAU PLAUR PROS1 PROZ SERPINA10 SERPINA6 SERPIND1 SERPINE1 TGFBI VTN
